Source: Rummagene, which extracts columns of genes from supplementary tables. Genes are given as human symbols even where the study used another organism, and not in the table's order.

Genes (445): NBN SMARCE1 FLT3 RAD54B MEF2B RUNX1 PTEN TP63 ABCB11 BCORL1 RAF1 ATR SLX1A ERCC3 PLCG2 YAP1 TNFRSF14 NECTIN4 NSD1 TP53BP1 MAFB MLH1 GPC3 NFE2L2 TET1 PRKN XRCC2 PRKCI PRSS1 ID3 COL7A1 ERCC1 ACVR1 ARHGAP35 XPA AKT3 PRF1 TSC2 TDG DDR2 IKZF1 RAD21 RSPO2 DDB1 MDM2 CD79A AKT1 SERPINA1 EZH2 AKT2 IDH2 FANCI SLC25A13 VEGFA FGFR1 PPM1D KDM2B BRAF ASXL1 ARHGEF12 ARFRP1 ETV1 KIF1B FANCA ARID1A ETS1 CIC CDK4 NOTCH3 IRF4 FANCM GATA3 RAD50 PNKP ZNF217 NSD3 DEPDC5 TOPBP1 ETV6 CREBBP ATRX PMS1 GATA4 KRAS BUB1B FAT1 AURKA NOTCH1 MAP2K1 KMT2D SRC CALR POLQ HABP2 CBLB ERBB2 KCNQ1 BAP1 GNAS MTA1 POLH PDGFRA SBDS RHOT1 POT1 PAXIP1 ALK RAD51B CTNNB1 HGF CTCF RARA CHEK2 EPCAM ERBB4 PPARG KDM6A NCOR1 NPM1 FLT1 PTPN14 KLF2 TSC1 KDR BCL11B MAP2K2 MLH3 FANCL FH DICER1 NKX2-1 SF3B1 CDKN1B NEIL2 ATM FIP1L1 TMEM127 SH2B3 FOXO3 NTRK1 CDH1 MED12 CCNE1 SVIL CUX1 PPP2R1A PDCD1LG2 KDM5C LIG4 CCND2 MYBL1 EXO1 GLI3 AXIN2 BRD4 MYD88 KLLN MRE11 PTCH1 AXL RNF8 ZNF703 RB1 KIT PTK2B FAAP100 SDHB XPC DMC1 PHF6 SMAD2 DCLRE1C RHBDF2 POLE TNFAIP3 CDKN1A CD79B MSH2 CDH4 CRKL NF2 BRCA2 FBXW7 GLI1 MYO18A NEIL1 ARID1B TCF3 NTRK3 STK11 SMARCB1 SMC3 SDHAF2 XPO1 RAD52 MBD4 ETV4 SRSF2 MYC FGF6 NF1 TENT5C PBRM1 APC SMO CIITA CDK8 STAT3 FAAP24 CARD11 UIMC1 ZFHX3 GID4 MTOR MDM4 SOS1 MPL CCND3 GREM1 PTPRD AURKB TRAF3 FANCE ELOC ERCC5 RUNX1T1 XRCC1 SOX2 EXT2 SDHA CDKN2C FAN1 MECOM GATA2 SOX9 GALNT12 RIF1 PIK3C2B PML FGFR3 SLX4 MYCL NEIL3 KAT6A ERBB3 TRIM37 RET BMPR1A SPEN ABRAXAS1 KDM6B KDM5A FUS ROS1 CASP8 SETD2 CXCR4 LRP1B RAD51C BLM JAK2 POLD1 MYB GEN1 RPTOR PAX5 PDGFRB BCL2 IGF1R MAX JAK1 NR0B1 BCOR CYLD RAC1 RASA1 EXT1 RAD51 CBFA2T3 NFKBIE SMAD4 FANCD2 FLCN KAT6B ERCC4 HMBS DKC1 IDH1 PALB2 SDHC LMO2 H3-3B ARAF RSPO3 FAH PRKDC BCL2L1 SUZ12 GLI2 NKX3-1 MUTYH DOCK8 HNF1A KMT2A SOCS1 CD36 CDKN2B TET2 FANCB STAT6 H3C2 NOTCH2 FANCG NUTM1 DAXX CRLF2 NSD2 RECQL4 PIM1 PHOX2B XRCC3 SMARCA4 CPS1 EWSR1 HOXB13 ARID2 FGFR4 SLC34A2 CDC50A ERCC6 TP53 SETBP1 FBXO11 CTNNA1 IL7R BRCA1 MSH6 PIK3CA IGF2 CRTC1 ZNRF3 ERG NTHL1 NRAS RBM10 TRAF7 PTPN11 ETV5 CDKN2A PRKAR1A B2M AR CBL NFKBIA MAP3K1 EME1 RICTOR ITK KEAP1 XRCC5 NTRK2 CDK12 WRN PRDM1 EP300 ZRSR2 ESR1 RNF43 JAK3 DOT1L MSH3 FGFR2 ABL1 RIT1 MITF BCL6 MCL1 STAG2 FANCC MUS81 MTAP EPHA5 TSHR USP8 VHL CDC73 GATA6 WT1 PMS2 RAD51D H3-3A NRG1 HDAC1 ECT2L CDK6 TAL1 SUFU RPA1 GNA11 BARD1 MAPK1 GBA1 CDKN1C PIK3R1 MYCN ERRFI1 RHOA CCND1 CHEK1 GNAQ OGG1 FOXA1 XRCC4 HRAS RINT1 FANCF TCF7L2 CD274 DDB2 EGFR POLB FOXL2 DIS3L2 U2AF1 ENG MAP2K4 ERCC2 MEN1 DNMT3A DIS3 WRAP53 SDHD RHEB MGA UROD BRIP1 MET TERT WAS CEBPA FLT4 MCM8 HELQ USP28 TFE3
Column: 43856_2025_1351_MOESM4_ESM.xlsx-Supplementary_Data_7-Supplementary_Data_7_List_of_variants_reviewed_associated_with_a_clinical_impact

Genes (586): FBXW7 XRCC4 PAX7 SPEN NSD3 GBA1 CRLF2 JAK3 FAT1 PDGFRB ABLIM1 NCOR1 CCDC117 GLI1 VHL TRIM37 NDEL1 PRF1 RAD51D NUP98 ZNF217 MAP2K2 PDE11A RNF43 SSH2 SDHAF2 CREB3L1 YAP1 SMC3 YBX3 RAF1 TNFRSF14 RSPO3 ARID1B TP63 MXRA5 CHEK1 NECTIN4 HHAT SDHD RAD51B KIF1B MET FIP1L1 FGFR1 DIP2B AXIN2 WWTR1 IGF2 LIG4 ERCC4 NTRK1 SSX1 XKR6 MYD88 CDKN2B CDK6 TFG PTEN TTN HDAC1 MSH3 GNL1 SOCS1 DEPDC5 PPP1R7 OSBPL5 RAD54B ACTB KRAS LRP1B GATA4 ACVR1 KLF2 PRKN BARD1 RAVER1 BCL2 ERCC2 PRIMPOL TOPBP1 GATA6 BCL6 NTHL1 CYLD ZNF337 HOXB13 NKX2-1 MAPK1 SS18 DICER1 MAP3K1 RHOA TAL1 PRSS1 TFE3 CARD11 ATR FLT3 ARID2 ATRN TRAF3 RINT1 FAT3 CCNB3 CD36 MYB BRCA2 CCND3 BCOR MCL1 CTCF RAD50 CDKN2A XRCC2 GNAS NEK9 TDG TRAF7 HMGA2 HMBS PPM1D CDKN1A RBM27 ERCC6 ITK SLC25A13 DENND5A MAP2K4 KAT6A CDKN1C RBM10 SDHA XPO1 CCDC6 CCNE1 SHANK2 PTPRD NFATC2 PRDM1 XRCC1 PRCC PRKAR1A TMEM245 STAT3 PDCD1LG2 COL1A1 KMT2D MYO1D ADGRG7 SPIDR SOS1 ABRAXAS1 CDC50A JAK2 RAC1 ATM NFKBIE ERC1 DNMT3A CTNNA1 GLI3 FGF6 POLQ XPA GGA2 POLE GNAQ MECOM RAD51C TERT BRIP1 BRAF SLX4 BCORL1 RHOT1 SQSTM1 CD79B WAS PIK3C2B ETV6 HGF SUFU TSC2 RET NTRK3 MYCN FOXA1 FANCA ARMC7 BCL2L12 PLAG1 CIITA SNX29 KIAA1549 KDM5A FANCG RHBDF2 PMS2 HELQ PMS1 SOX9 RBPMS DDB2 NPM1 ECT2L POT1 SEPTIN7 CCND2 EPHA5 NEIL1 RIF1 MEN1 PRKCI FANCF BCL2L1 KEAP1 ERCC1 NOTCH1 PML SKAP2 CXCR4 FAN1 HNF1A RPA1 CIC NFKBIA SERPINA1 NSD1 AKT1 RAD51 ATRX NFIB TCF3 FUS CBFA2T3 MRE11 PLCG2 CDH1 RB1 RAD21 EGFR PRMT7 GREM1 FANCI EYA2 NRAS RECQL4 H3C2 FEV KAT6B CDH4 ETS1 HEY1 FOSB PIK3CA MYC SBDS CHEK2 AURKA ENG CREB1 CCNK EWSR1 MLH1 FLI1 NRG1 FAAP24 IKZF1 PITPNB ARHGEF11 CHSY1 ZRSR2 RAD52 KDM6A PTCH1 ZBTB45 CREB3L3 OGG1 EP300 NOS3 CDK12 NUP210L CDK8 MYH10 PITPNM3 RNF8 PKD1 ARID1A NOTCH2 TMEM127 MLH3 H3-3A TSHR CDKN2C APC ERLIN2 ETV4 AKT3 FLCN SLX1A FGFR3 CTNNB1 MYO9A MBD4 KDR XRCC3 POLD1 CBFB MAX CD274 RSPO2 CCND1 MTA1 MYCL TP53BP1 MPL PLA2G4E PTK2B ARAF ASXL1 ARHGEF12 SLC34A2 MYO18A ABCB11 ZNF703 SMARCE1 NFE2L2 TENT5C EXT1 TPK1 MYBL1 PPARG GRM8 SH2B3 KLLN MSH6 MUTYH PDGFB FANCC PHOX2B MITF LIPH BRCA1 RICTOR TCF12 PTPN11 CDC73 DDB1 NTAN1 UNC5C GEN1 VEGFA SSX2 SV2B FH FANCL NOP10 DMC1 BRD3 PAX3 METTL23 WRN KDM6B NKX3-1 GDE1 SVIL KCNQ1 WRAP53 ERBB4 KDM5C TFCP2 PALB2 EZH2 PAXIP1 EXO1 TET2 SMO SMARCB1 DNAH2 NBN H3-3B CNOT2 RIPK2 MAML3 NSD2 DKC1 ZFHX3 GSG1L EPCAM SLC6A17 CD79A ERBB2 XPC CRKL PIK3R1 PPP2R1A PBX1 DDR2 KDM2B HRAS NOTCH3 EME1 SUZ12 ETV5 KMT2A MTOR ADAMTS20 PTPN13 NEIL3 ERBB3 ERCC5 MAFB FAH MTAP EBF2 STK11 ARHGAP35 TET1 NR0B1 PSMB7 MAP2K1 SETBP1 MSH2 CDKN1B ZNRF3 AKT2 RHEB ERRFI1 B2M MCC BUB1B RABGAP1L IL7R SETD2 EFNB3 BRD4 DNAJB2 FOXO3 GRAP GMDS AXL DIS3L2 CBLB DOCK8 IGF1R U2AF1 FOXL2 IDH2 NF2 SMAD4 MCM8 FGFR2 PTPN14 KHDRBS2 CEBPA IRF4 CBL RASA1 FBXO11 FANCB SNTG1 PIM1 CASP8 MGA UROD TRAP1 ARHGEF4 DCLRE1C MDM2 BAP1 MUS81 FLT4 ABL1 CRTC1 CPS1 NF1 LITAF CFAP300 NEIL2 MEF2B BCL11B CALR RPTOR SOX2 CREB3L2 ARPIN-AP3S2 DUX4 RHBDD3 SND1 WT1 FAAP100 ARFRP1 ID3 CDK4 COL7A1 SRSF2 STAT6 SMARCA4 BLM CUX1 FN1 STAG2 FLT1 SF3B1 KIT USP6 ROS1 TNFAIP3 ZNF589 FOXO1 SDHB MDM4 FANCD2 XRCC5 GATA3 POLI PRKDC TSC1 TBC1D22A EXT2 MRC2 KATNB1 GPC3 USP8 RIT1 FANCM DAXX ELOC ERCC3 RARA COL11A1 ERG JAK1 FANCE RUNX1T1 AURKB FGFR4 IDH1 CAMTA1 ETV1 PBRM1 GNA11 NHLRC1 POLH PAX5 EFCAB13 ALK NUTM1 SDHC FKRP MARK2 NCOA2 ATF1 RTKN2 GATA2 POLB ESR1 PDGFRA ANKRD27 CREBBP PHF6 GRK3 DIS3 HABP2 TCF7L2 PNKP RUNX1 GLI2 SRC MED12 MAML2 TP53 POLDIP3 USP28 GID4 NTRK2 CDC16 ASPSCR1 BMPR1A LMO2 GALNT12 UIMC1 DOT1L AR SMAD2
Column: 43856_2025_1351_MOESM4_ESM.xlsx-Supplementary_Data_8-Supplementary_Data_8_List_of_genes_with_variants_reviewed_associated_with_a_clinical_impact

Genes (571): PDE11A RAF1 MITF GDE1 FAN1 CHEK2 YBX3 ZNRF3 B2M DUX4 LITAF CREB1 GATA6 PPARG IDH2 MYB RAD51B CXCR4 STAG2 MYCN RABGAP1L NUTM1 BCL2L12 EYA2 TCF3 NFKBIA RNF8 CCND1 ADGRG7 ARHGEF4 POLE ITK MED12 SLX1A CCND3 AURKA RHEB MPL ROS1 MARK2 ID3 SF3B1 MEN1 STAT3 TMEM127 GNL1 IDH1 NOP10 TENT5C KHDRBS2 SDHB KDM5C CDKN1B SBDS KLLN CTCF ABRAXAS1 ERBB2 TERT AURKB DIS3L2 PTEN EWSR1 NSD2 POT1 MYD88 WT1 FANCG MAP2K2 RAD50 KMT2A GLI2 LIG4 RBM10 DCLRE1C MRC2 MDM2 FLI1 RAD52 MRE11 METTL23 CD79A FLCN FGFR2 BARD1 GMDS BRCA2 NTHL1 HDAC1 RAD51 JAK3 NRAS CASP8 PIK3C2B NUP210L SMARCA4 KATNB1 SMAD4 KAT6A ZNF589 MUS81 POLDIP3 JAK2 ABL1 TSHR AKT3 PSMB7 SDHC UROD CHEK1 ERCC5 FANCD2 XRCC3 MSH2 RHOT1 KDM2B IRF4 TDG EPHA5 NTRK1 JAK1 NTRK3 CDH1 RUNX1 BCL2 NCOA2 WWTR1 CDC73 PHOX2B FN1 ZBTB45 ETV6 RAD54B RAD51C KDR MTOR FAAP24 FGFR1 PRF1 RIF1 MET CBL SLX4 NF2 POLI SPEN CBLB GLI1 PRKCI APC H3-3A VEGFA ABLIM1 NEIL1 KDM6B FANCB CREB3L3 FGFR3 NSD3 PDGFRA NSD1 KIT AR IGF2 TSC1 GPC3 KLF2 CREB3L2 KDM6A PITPNM3 NDEL1 PPP2R1A SMC3 ARID2 CCDC6 MLH1 CNOT2 BCORL1 IRS2 RBPMS TMEM245 KRAS GNAQ NFKBIE MT-ND5 SOX9 DMC1 KEAP1 EFCAB13 DIP2B ECT2L FANCC XPA RHOA ATF1 NEIL3 PRMT7 BUB1B CBFA2T3 WRN MEF2B SHANK2 TCF12 EFNB3 SMAD2 GRK3 RAC1 FOXO3 CEBPA PIM1 MSH6 TSC2 ARID1A CRKL ETV1 DEPDC5 SSX1 MYBL1 PPP1R7 NR0B1 MDM4 CRLF2 BCL2L1 FOXA1 CUX1 BMPR1A SQSTM1 RAD21 DOCK8 HABP2 RIT1 POLH USP28 ARAF ERC1 HOXB13 CDKN1C GATA3 GATA4 CDKN2A DAXX MAPK1 TFG NRG1 SNTG1 FH ABCB11 CD274 DDB1 ATRX XPC BAP1 PRKN PTK2B CCNE1 NCOR1 PML NUP98 CDK8 FANCI NFATC2 POLD1 MUTYH SSX2 MAP2K1 NOS3 KAT6B GNA11 PRCC COL11A1 ARHGEF11 GEN1 ZNF217 ARMC7 PBX1 RAD51D PTCH1 RECQL4 ADAMTS20 U2AF1 MAFB SDHAF2 GBA1 PRIMPOL DKC1 ERG ERCC4 PLA2G4E IGF1R CDC50A CDC16 AXL GSG1L SRSF2 ERLIN2 FKRP PAXIP1 AKT1 CTC1 NOTCH1 SNX29 RAVER1 PITPNB USP6 NKX3-1 ERCC3 TP53 MYO9A MTAP CCNB3 XRCC2 PLAG1 SSH2 ZFHX3 ETV4 GALNT12 RET TOPBP1 NHLRC1 XRCC5 ESR1 NPM1 CTNNB1 CCNK CD79B YAP1 CAMTA1 MBD4 PIK3R1 NFE2L2 NTAN1 CDK6 TRAP1 SS18 GATA2 UNC5C PDCD1LG2 GNAS FBXW7 MCC H3-3B ERCC1 MAML2 TET1 BRCA1 FLT3 GLI3 MAP3K1 RTKN2 SEPTIN7 SMARCB1 SPIDR TFCP2 PDGFB ACTB SLC25A13 H3C2 TRIM37 PRKAR1A CHSY1 SH2B3 SRC NOTCH2 ERBB3 ARID1B FGF6 XRCC1 RARA AXIN2 PTPN14 DNAH2 EPCAM MECOM KCNQ1 MYH10 FUS TTN BCOR FAT1 XPO1 PALB2 KDM5A MYC PAX7 BRD4 NECTIN4 PIK3CA VHL IL7R PAX3 WAS PTPN11 GRM8 PPM1D FIP1L1 RHBDF2 SLC34A2 LMO2 DNMT3A CARD11 BRIP1 KIAA1549 BRD3 PMS2 CDKN2C HHAT TET2 MAML3 ELOC XRCC4 KIF1B SERPINA1 EXT1 PMS1 ETS1 ANKRD27 EP300 CTNNA1 ERBB4 ENG FAAP100 FLT4 CALR SETD2 ARHGEF12 NEIL2 SV2B BCL6 FANCA CD36 CCND2 DDB2 EBF2 PTPN13 PRKDC RASA1 SDHA ASPSCR1 WRAP53 FGFR4 CDK4 CBFB FOXO1 SMO PHF6 TFE3 CXXC4 RUNX1T1 NOTCH3 NTRK2 PAX5 RSPO2 EZH2 OSBPL5 HELQ ZNF337 ATRN EME1 FOXL2 STAT6 TNFRSF14 SUFU ZRSR2 MSH3 RPTOR AKT2 TAL1 MLH3 KMT2D PBRM1 TPK1 MCL1 NBN FANCE RNF43 ATR NF1 SETBP1 ARPIN-AP3S2 XKR6 CREBBP PRDM1 DICER1 JAKMIP1 CRTC1 ARFRP1 MTA1 FOSB HRAS CYLD ACVR1 RICTOR ATM FANCL SOX2 MYO1D BLM GGA2 CDKN2B CREB3L1 SND1 CFAP300 MGA LIPH CIITA CSF1R CDH4 USP8 EXT2 HMGA2 OGG1 RB1 MYCL ALK FANCM SDHD SKAP2 IKZF1 FANCF RINT1 MYO18A NKX2-1 SMARCE1 TAFAZZIN EXO1 HEY1 BRAF MAP2K4 SVIL GREM1 SUZ12 NEK9 ETV5 EGFR CIC HNF1A MCM8 DNAJB2 PNKP PDGFRB COL7A1 AGBL1 COL1A1 LRP1B ERCC2 FAT3 HMBS GID4 MAX PRSS1 STK11 TP53BP1 CPS1 POLQ ASXL1 TRAF3 SOS1 FEV FAH CDK12 ARHGAP35 TBC1D22A NFIB ERCC6 POLB TCF7L2 DIS3 FBXO11 DDR2 FLT1 SOCS1
Column: 43856_2025_1351_MOESM4_ESM.xlsx-Supplementary_Data_10-Supplementary_Data_10_Summary_of_iCatalog_gene_curation_versions

Genes (570): MSH2 CALR IGF2 RNF43 CXCR4 SH2B3 NTRK1 MYCN BRCA1 ETS1 TTN FANCA VEGFA NCOR1 ADGRG7 CUX1 CPS1 CDK4 MAPK1 LIPH RAD51C GALNT12 ERG POLH TRIM37 XPC PIK3C2B NTAN1 PTPN11 NCOA2 DUX4 NR0B1 TBC1D22A YBX3 ZNRF3 GATA3 SNTG1 KDM2B UROD CBLB NTRK2 MGA AGBL1 PAX3 SMO CXXC4 FGFR2 NEK9 ARHGEF11 FEV UNC5C RAD51D KDM6A STAT6 DEPDC5 PRDM1 USP8 POLQ PIK3CA GLI1 NRAS FGFR1 SSX2 CREB3L1 FUS GRM8 CDKN2C PHOX2B TCF3 BCL2L1 FLI1 NFIB MECOM RARA MYO9A PRSS1 TDG ABLIM1 FANCM SRC GGA2 EXT2 RTKN2 RINT1 RABGAP1L FANCF MAP2K4 PNKP TP53BP1 HDAC1 AKT2 MITF SBDS BCOR DDB2 RAD50 SSX1 RBM10 AXIN2 WAS XPO1 CTC1 SND1 ARMC7 RHOA NSD1 NFKBIA RHBDF2 EBF2 CCNB3 SOCS1 TRAP1 KDM5C HNF1A SUZ12 MYCL TFE3 TPK1 NEIL1 JAKMIP1 MAP2K1 ARID2 MBD4 FAAP24 NKX2-1 BRD3 TAL1 ARHGEF12 EFCAB13 NSD2 TENT5C KEAP1 NPM1 MAX OSBPL5 COL11A1 IRS2 PDGFRA HMBS GNA11 SNX29 SDHC PDE11A XPA YAP1 CDKN2A FN1 NF1 TFCP2 SMC3 TFG H3-3B MTA1 CDKN1B GEN1 KIT CEBPA FBXO11 IDH2 NTRK3 ATRX TMEM127 NOTCH3 PBRM1 CDK6 RICTOR CHSY1 EWSR1 ERCC6 ARHGAP35 MYO1D ID3 FOXA1 BCL2 FANCI SRSF2 CARD11 RAD54B EXT1 DDR2 NOTCH1 ZNF337 KLF2 CREB1 NBN VHL NFE2L2 CHEK1 RBPMS CCNK CAMTA1 MDM2 FLT4 APC PRKN HRAS MYO18A BCL2L12 ABCB11 SDHA GMDS IGF1R ERLIN2 ZFHX3 MCL1 PRIMPOL NFKBIE ERCC4 EZH2 NSD3 CDC16 ESR1 ASXL1 PRMT7 CTNNA1 SETBP1 FAT3 CSF1R MEN1 KDM6B HOXB13 MUTYH DNAJB2 SMARCA4 RAF1 FOXO3 CCND1 TOPBP1 NEIL3 SDHD GRK3 GDE1 SEPTIN7 CD79A NRG1 CDH4 RPTOR ZRSR2 CBFA2T3 JAK3 NOTCH2 BLM CIITA ACTB FLT3 PRKAR1A TSC1 CBFB AURKA H3-3A CBL CFAP300 B2M POLD1 CDK8 GNAS FGFR4 MARK2 SF3B1 ITK CCND2 MYB BCORL1 FLT1 CDK12 CREB3L2 SSH2 GATA4 PDCD1LG2 WWTR1 ZNF217 RAC1 KDR XKR6 KDM5A SVIL HELQ EME1 ERCC3 GSG1L PSMB7 ARPIN-AP3S2 KIF1B SLX4 RAD51 ATR RIF1 GATA6 NUP98 GLI3 TP53 CYLD LMO2 SMAD4 COL7A1 DIS3L2 POLE ERBB4 FKRP ARHGEF4 ENG MPL DNMT3A KMT2D DIS3 SOX9 TNFRSF14 FAH ANKRD27 MAML2 PALB2 GPC3 MT-ND5 CCNE1 SPIDR SMARCB1 DAXX PRCC AURKB CDC50A ROS1 KCNQ1 CHEK2 MDM4 SERPINA1 PRKDC KHDRBS2 MAP2K2 MTAP TET1 ADAMTS20 BUB1B FAAP100 MSH6 MYBL1 SLC34A2 DOCK8 ERBB2 PPP2R1A CD36 GNL1 ETV5 FANCC PPARG TSHR RB1 GBA1 ATRN CD274 AXL AR LIG4 TMEM245 PIM1 SDHAF2 PRF1 ZNF589 ETV1 RUNX1 ARID1A GID4 PMS2 CCND3 ZBTB45 PAXIP1 PTK2B PLAG1 MEF2B RHEB DNAH2 USP6 DIP2B XRCC3 EP300 SPEN U2AF1 KMT2A SS18 CCDC6 NDEL1 NFATC2 GREM1 FAN1 ERCC1 DICER1 STAT3 IKZF1 FAT1 STAG2 PPM1D BRCA2 SDHB RAD21 FOXL2 DDB1 TCF12 GATA2 BRIP1 SMAD2 FANCE STK11 GLI2 MCC PAX5 HABP2 WRN FIP1L1 LITAF SOS1 SETD2 OGG1 KATNB1 PITPNB PRKCI ERCC2 NOS3 RUNX1T1 RAD51B POT1 PTEN CREB3L3 SMARCE1 RAD52 BARD1 SLX1A ERCC5 NHLRC1 SQSTM1 MAFB MLH3 RNF8 PTCH1 ATM BRD4 TCF7L2 RECQL4 FGFR3 FANCG IDH1 CTNNB1 PPP1R7 BAP1 LRP1B BRAF MED12 PHF6 PITPNM3 NUP210L PTPN13 EYA2 ETV6 AKT1 FH NKX3-1 MYH10 FGF6 RSPO2 CIC RASA1 IRF4 CD79B ARFRP1 PTPN14 FOXO1 CNOT2 FBXW7 EGFR NUTM1 H3C2 XRCC1 MYC CRTC1 ARID1B ARAF BMPR1A MLH1 MRC2 RIT1 CREBBP AKT3 TSC2 KIAA1549 NEIL2 SV2B POLI ACVR1 TRAF3 DKC1 ASPSCR1 ABRAXAS1 PDGFRB ERBB3 CDKN2B RAVER1 PAX7 FANCD2 MET USP28 FOSB HEY1 KAT6B PLA2G4E EXO1 RET NF2 SKAP2 JAK2 POLB XRCC2 SHANK2 HMGA2 MCM8 PMS1 ALK DMC1 ATF1 CDKN1C COL1A1 KLLN KRAS CDC73 CTCF METTL23 ABL1 KAT6A ELOC PBX1 MYD88 MTOR IL7R TET2 CASP8 WT1 PDGFB MAML3 EPHA5 MAP3K1 MUS81 DCLRE1C ERC1 ECT2L NTHL1 EFNB3 XRCC4 PIK3R1 EPCAM CDH1 JAK1 CRLF2 SLC25A13 BCL6 ETV4 MRE11 POLDIP3 TERT FANCB NOP10 MSH3 WRAP53 FANCL NECTIN4 RHOT1 FLCN SUFU PML CRKL HHAT GNAQ SOX2 XRCC5
Column: 43856_2025_1351_MOESM4_ESM.xlsx-Supplementary_Data_10-Unnamed_1

Genes (559): BCL11B SDHB EXT2 ABCB11 POLQ KIF1B AKT1 XRCC6 ATR RBBP8 KLLN TERT MSH6 APC ERCC3 PAXIP1 DDB1 PLCG2 RAD51D ERBB4 WDR90 TNFRSF14 USP28 TNFAIP3 MYBL1 AKT2 KCNQ1 PRDM1 ZFHX3 BCL2L1 SLC25A13 RBL2 TET1 BRAF USP6 DKC1 CTLA4 XRCC4 FAT1 VHL RAD52 RAD54B NKX3-1 IDH1 FANCE ETV4 PIK3CG IKZF1 RBM10 RPL13 JAZF1 CDC50A WWTR1 B2M LMO1 CCNE1 MED12 MUTYH STAT6 PDGFRA JAK2 TDG SETD2 RASA1 RINT1 IRS2 POLE ARFRP1 BRD4 DIS3L2 FLT1 PDCD11 NF1 FGF10 MAP2K1 NOTCH1 IDH2 FANCD2 PTPN6 FANCL ECT2L PIK3CA RAD21 STAG1 CASP8 MTAP ENG HELQ PRKN DNMT3A RET MAX TP53 PDGFRB MTOR CDK12 BABAM1 DDR2 EXT1 NF2 KEAP1 ACTB EXOSC6 BABAM2 FGFR3 FAS NR0B1 FOXO3 RPA1 HDAC1 DDB2 BMPR1A HRAS MYO18A SMARCB1 WRN MLH3 CDKN1B RHPN2 LMO2 UIMC1 IGF1R VEGFA IRF4 EGLN1 CSF1R MAP3K6 ZNF703 HABP2 GATA6 KAT6A HDAC7 OGG1 PTPRD FBXO11 RHBDF2 PHOX2B JAK1 ARID2 RSPO2 NT5C2 ATRX KDM6B XRCC3 CCND1 MAPK1 RPS14 RB1 CDK2 HGF TCF3 GPC3 CD36 CDKN2A REL CDH4 PHF6 KLF4 SPOP XPC TGFBR2 MGA MYD88 CDK4 ERCC2 ERCC1 ABRAXAS1 ZNRF3 FGFR2 BRCA2 PIK3C3 CDH1 QKI NOTCH3 NFKBIA EME1 MAP3K1 WAS NKX2-1 FOXL2 FGF6 SUZ12 ELANE BAP1 CD22 ATM PIK3C2G CHD2 RIF1 NRAS ALOX12B FANCM MYCN ZRSR2 HNF1A HFE GATA3 LIG4 RUNX1T1 SOS1 MAFB TMEM127 EZH2 NECTIN4 SMAD4 RAD51B POLH SH2B3 ERBB3 CIC PNKP FAN1 STAG2 ROS1 NTHL1 PIK3CB DOCK8 TSC2 FANCC DUSP9 GLI1 DAXX NFKBIZ MDM2 GNA11 NCOR1 FANCA CTCF ALK NEIL3 RAD50 PPP2R1A MAP2K4 KDM5C ETS1 CRTC2 ARHGAP35 SLX4 NTRK3 STAT4 CSF3R NPM1 BUB1B TOPBP1 MPL PIK3C2B FAAP24 NR4A3 NOTCH2 H3-3A H3C2 FOXO1 HOXB13 SF1 CDKN1C PALB2 CBFB FGFR1 PRPF8 SPEN CTNNA1 PCLO SDHD RNF8 TSHR POT1 PAG1 PTEN UBE2T ELOC FANCF LRP1B RUNX1 ERCC6 NSD1 PMS1 AXIN2 POLD1 NRG1 KDM5A ACVR1 FBXW7 MET LRRK2 WT1 MKI67 FOXA1 GLI2 IGF2 XRCC2 TP63 GID4 HMBS CDKN2C HDAC4 EPHA3 PARP4 RAF1 ID3 DEPDC5 NCOA2 COL7A1 BCL2L12 RARA CD274 SDHC ETV6 KRAS FUS MRE11 GREM1 CD79B TP53BP1 NUP98 RANBP2 MITF ETV1 CHEK2 ERBB2 MCM8 CIITA CEBPA AXL ERG MLH1 SVIL ARAF BARD1 CRTC1 RIT1 BLM CRLF2 MTA1 FLT3 GSTM5 SMC3 SH2D1A CCND3 EPHA5 MYC PMS2 FLCN BRD3 PPM1D IRF1 CBL BRCC3 TET2 CDK6 MAF RHOT1 SDHA EGFR TSC1 XPA SETBP1 SRSF2 FANCI FLT4 RECQL4 GEN1 TLL2 CD79A PRPF40B AURKB KIT ABL1 CCND2 CAD BCL6 ERRFI1 APH1A BRCA1 CREBBP PRF1 CDKN2B H3C3 PRKAR1A ARID1B RAD51C POLB SRY GATA4 NSD3 PIK3R1 RAD54L IKZF3 CTNNB1 YY1AP1 GNAS PTPN11 NFE2L2 MAP3K7 GBA1 NSD2 RPTOR JAK3 EPHA7 DICER1 TRAF3 H3-3B PPARG PDCD1LG2 SUFU AKT3 SLX1A SDHAF2 MCL1 KDM6A NTRK1 RELA ITK GALNT12 MYB NTRK2 SBDS NFKBIE PBRM1 KMT2C CD58 SOCS1 NEIL1 SLC34A2 USP8 SRP19 STK11 RNF43 MBD4 MAP2K2 CRKL CPS1 NBN MYCL ETV5 BCL2 PAX5 ARID1A FAF1 FAT3 NUP93 JARID2 EPCAM KDR SPTA1 CHEK1 XRCC1 DIS3 MSH2 KDM2B GLI3 PTCH1 ELP2 RSPO3 SS18 MKNK2 TRAF7 DCLRE1C SQSTM1 NCOR2 CDC73 TIPARP PIM1 PML ADGRA2 UROD CARD11 TYK2 PTK2B XRCC5 SOX9 SMARCA4 FGFR4 EP300 CBFA2T3 CDK8 CBLB TENT5C DMC1 PTPN14 EXO1 GNAQ KLF2 MSH3 FAAP100 RICTOR TBX3 SOX2 ERCC4 KMT2D TLX3 AR ASXL1 SRC CDKN1A MUS81 PRKDC AURKA ERCC5 MECOM TFE3 ID4 CYLD EWSR1 SMARCE1 ESR1 NPRL3 BCOR FANCB RHOA FH FANCG SERPINA1 PRAME KMT2A TRRAP PIK3CD ARHGEF12 MEF2B DOT1L AMER1 S1PR2 MDM4 TMPRSS2 TAL1 RACK1 GNA13 RHEB CXCR4 STAT3 BRIP1 FAAP20 IL7R PRSS1 GATA2 RAC1 FAH PIK3R2 NUTM1 LTK NEIL2 TCF7L2 U2AF1 FIP1L1 ZNF217 XPO1 CUX1 BCORL1 YAP1 SF3B1 CALR PRKCZ KAT6B PRKCI RAD51 SMO NAB2 TRIM37 MEN1 SMAD2
Column: 43856_2025_1351_MOESM4_ESM.xlsx-Supplementary_Data_11-Unnamed_2

Paper: PMC12881501
